Paper: PMC11377395
Gene lists read by software from the paper's tables and supplementary files (Rummagene). Names were converted to human gene symbols, whatever the organism studied; row order is not kept.

Column: 11302_2024_Article_9992.nxml-Table_1-Gene_Symbol
Genes (9): CCL4, IL1A, IL1RN, TNFAIP3, NFKBIA, NFKBIZ, CCL4L2, CCL3L3, IL1B

Column: 11302_2024_9992_MOESM1_ESM.docx-0-Gene_name
Genes (481): TREM1, ASB8, ATN1, TOP3B, PDE4DIP, H2BC12, SERF2, SLC49A4, RAB11B, EIF3G, TMEM259, ATP8A2, SDC2, SLC60A2, COLGALT1, NLRC5, ALG3, TSPO, EPN1, EGR1, HAVCR2, PRKCSH, GRIK1, MRTFA, NTNG1, VPS25, MAGED4, H2BC12L, PPIP5K1, ARF1, DOK3, CLPP, EIF5A2, TSLIG3B, ZNF805, EXOSC5, ARRB1, CCL5, C1QC, NDUFA11, AFF4, DDIT4, MOSPD3, DDRGK1, FOXR1, MIEF2, CHID1, RASA3, THEM6, USP44, FSCN3, PTPN7, RBM23, DSTYK, GBA1, RAC2, CLUL1, MUC2, AARSD1, CDCA3, DHX37, DLG4, POLDIP3, ACBD6, SSX3, H4C5, POLR2I, PRR7, DRAP1, ERGIC3, CARD19, TMEM169, NHP2, LMAN2, EIF4EBP1, TADA3, LGALS1, H2AC16, H1-4, TIMM50, SCAMP3, HS3ST1, TMPRSS2, SDF2L1, FER, CDCA5, LY6G5B, MAFB, LACC1, PLEKHM2, GALNTL5, KLHL35, SH3BGRL3, ANAPC11, FRMPD4, ARL6, DCAKD, GLDC, BIRC3, SLC17A9, RPL29, PRMT1, TMEM179, ADAP1, ADORA3, GPS2, FAM78A, DIPK1C, CCL3L3, MRPS18A, ZNF672, ATP1B1, ELOF1, BCDIN3D, PMM1, CCDC146, SMARCD3, PIGM, DMAC2, APRT, ATF6B, PDPR, RAD52, PPAN-P2RY11, NMNAT3, ATF7IP2, GATA4, CLPTM1L, SPHK1, LITAF, BTNL8, RNASEK, DDX43, CSNK1G2, SGIP1, LRPAP1, KNDC1, ABTB1, ENO3, SLC16A5, BCAP31, WDR24, FN3KRP, EMC8, CXCL2, MGAT4B, RALY, GRIK2, TRAPPC2L, SNX17, HFE, ADAT1, UBE2L6, ATP5MC2, CLEC4A, ZNF17, ATP6V1F, KRI1, RNF214, HINFP, ZFP36, PHKG2, RIC3, TAF8, BHLHE41, ZNF664, NAPEPLD, AMPD2, SHMT2, GAL3ST4, USF3, CXorf65, CCL4L2, ENTPD6, GDNF, CCL3, LY6D, CNN2, TDRD3, PIGU, CALCA, PPP1CA, CYREN, TMEM161A, JUN, MIF, TTC13, NRG4, L1CAM, ZFYVE16, NFXL1, IL1RN, AFMID, FAM110B, C1QL4, H2BC18, IL1A, ITPRIP, POC1B-GALNT4, MTG1, CHPF2, CCND3, ZBTB38, CXCL8, PSMF1, MAF, TNFAIP3, LAPTM5, MIER3, PTPRN, ZNF283, EMP3, H2BC21, ZNF211, KASH5, RSPH6A, H3C2, TIFA, MPND, PHLDA1, WDR83OS, TSPAN11, EYA2, ZBTB41, PKN1, SLA, ANP32D, FKBP7, ZFP2, CDC37, TTC32, NFKBIZ, ZNF428, SPMIP8, PID1, CDHR5, AMZ1, RCAN1, SELPLG, DDT, MACC1, UNC80, IPO4, NDUFA13, MED15, SOD2, TTLL3, MRPL4, LDOC1, ORAI2, DHCR24, H2BC7, PTGER2, CD81, RASGEF1B, PAX3, CXXC1, ZNF526, ZNF136, SLC25A51, AMPD3, PTGS2, SSR4, MSTO1, MED27, CCL20, H2AC20, PHB1, MPV17L2, PIM3, EIF4H, MYG1, JUNB, CUTA, SLC26A6, ETFRF1, C1orf21, DNAJC17, CACNA1D, CORO1A, ATP6V0D1, NR4A2, TRPM2, DTYMK, PRDM13, ZNF726, PLCB3, MGAT5, PTPRS, MYRF, IL6, H2BC4, FARSA, NFKBIA, IL23A, BTG2, PLEKHM3, GRK6, H2BC13, TEAD4, ALDOA, FASTK, PTOV1, MSRB1, SLC22A4, GRN, IER3, ADGRG1, GLUL, NT5DC2, EDC3, SYT7, H3C11, TUBB1, H4C14, FADS2, PAM16, TRPV1, NFIC, TMEM143, YIF1A, WASHC3, USP36, SLC7A5, RABL2A, TMEM109, PAF1, FIS1, ZDHHC16, PARP14, PRMT2, PPIE, FGF8, CYC1, GRAP, LTBR, COL11A1, TXN2, GSTP1, H2BC11, UNC93B1, RCN3, DNAH3, P4HB, PLAUR, VPS28, RFXANK, NOL12, GPATCH1, IL1B, GLE1, ISL2, PLEKHA3, SPP1, ITPA, LSAMP, ZC3H6, RNF167, YARS2, LFNG, OTX2, KLK5, PGBDF, CCRL2, RNF220, ISG15, TESC, SARS1, FLII, ZC3H10, SIVA1, ACVR2A, ELOVL1, NDST1, SYNGR2, RAB5C, DMTN, ECH1, BFAR, F3, COX8A, MGRN1, H2BC15, FAM161A, ANKRD18A, SLC4A11, ZNF19, GLMP, PRDX2, TRIM14, LGALS9, CRYGN, PACSIN2, TNF, TIMM13, C1RL, UBL3, LSP1, DCXR, MYBL2, BLOC1S1, DCBLD2, CLEC4E, NIPSNAP1, ATP6V0B, RUNX1T1, TMEM132A, G0S2, LIPF, SLC39A7, TNFSF9, TEX9, ZNF275, VMO1, SAXO5, GBP3, IGFLR1, GCC1, SGK1, CD83, CPLANE1, DEDD, SCAMP2, H2AC11, C12orf57, FXYD2, CD4, DPF2, TK2, IFT43, UBIAD1, STX11, CAMSAP2, TOR3A, TRMT61A, IL17C, NFE2, NOTCH4, CORO7-PAM16, NRXN3, DUS1L, SIGMAR1, MTERF4, IFIT5, KCNJ15, SLC43A1, CEBPA, FKRP, DYRK3, OPTC, AP2M1, HOMEZ, H2AC19, NOB1, EGR2, MCRS1, ARL3, FBXO44, CUL9, CCL4, AGAP3, CCDC88B, SMARCB1, KCTD19, PRDM1, FAM9B, NPAS1, KIAA0825, PLOD1, PTAFR, LAMTOR1, PGD, C11orf65, ARHGAP33, BCLAF3, PPP6R1, MLXIP, PDE4B, MYADM, UCK1, BCKDK
